Paper: PMC7318264
Gene lists read by software from the paper's tables and supplementary files (Rummagene). Names were converted to human gene symbols, whatever the organism studied; row order is not kept.

Column: GCC-59-366-s003.xlsx-Table_S2-Unnamed_5
Caption: 68 DhMR hmC levels were lower in melanoma compared to nevus (Figure 3, Table **S2**)  Table S2 Sixty‐eight differentially hydroxymethylated regions (DhMRs)  Click here for additional data file
Genes (50): ALDH3A1, ALOX12, BLCAP, CAPG, CDH5, COL11A2, COL16A1, COL9A3, CYB5R2, CYP2W1, DAXX, DDR1, ELMO3, ESRP2, FAM50B, FGF20, FLOT1, FMOD, GAS7, GNAS, GPT, GRIA4, HES5, HOXA2, KIFC3, KRT8, LMO3, LRRC14B, ME3, NAV1, NFIX, PAMR1, PKP3, POMC, PON3, PRRC2A, PRSS8, RFX8, RGL2, RGMA, RIN2, RUNX3, SPTBN1, STEAP4, TACSTD2, TFAP2A, TMC8, TPM4, VWCE, ZBTB22
